Source: Rummagene, which extracts columns of genes from supplementary tables. Genes are given as human symbols even where the study used another organism, and not in the table's order.

Genes (9): ACTB AKT1 B2M BRD4 GSK3B HPRT1 MDM2 MYCN TP53
Column: 12276_2025_1628_MOESM1_ESM.pdf-5-gene

Genes (123): ABL1 ABL2 ACVR1 ACVR1B ACVR2A ACVR2B ACVRL1 AKT1 AKT2 AKT3 ALK AXL BLK BMPR1A BMPR1B BMX BRAF BRSK1 BRSK2 BTK BUB1B CAMK1D CAMK2A CAMK2B CAMK2D CAMK2G CAMK4 CAMKK1 CAMKK2 CDC42BPA CDC42BPB CHEK1 CHEK2 CLK1 CLK2 CLK3 CLK4 CSF1R CSK CSNK1G1 DAPK1 DAPK2 DAPK3 DCLK2 DDR2 DMPK DYRK1A DYRK1B DYRK2 DYRK3 DYRK4 EEF2K EGFR EIF2AK1 EIF2AK2 EIF2AK3 EIF2AK4 EPHA1 EPHA2 EPHA3 EPHA4 EPHA5 EPHA6 EPHA7 EPHA8 EPHB1 EPHB2 EPHB3 EPHB4 ERBB2 ERBB4 FER FES FGFR1 FGFR2 FGFR3 FGFR4 FGR FLT3 FRK FYN GRK2 GRK3 GRK4 GRK5 GRK6 GRK7 HASPIN HCK HIPK1 HIPK2 HIPK3 HIPK4 IGF1R INSR INSRR IRAK1 IRAK4 ITK JAK1 JAK2 JAK3 KIT LIMK2 LRRK2 LTK LYN MAP3K1 MAP3K10 MAP3K5 MAP3K9 MAPK1 MAPK10 MAPK15 MAPK3 MAPK7 MAPK8 MAPK9 NUAK1 PRKDC PTK2 PTK6 TNK2
Column: 12276_2025_1628_MOESM1_ESM.pdf-11-Unnamed_1

Genes (142): DSTYK FLT1 FLT4 KDR MAP2K1 MAP2K2 MAP2K4 MAP2K5 MAP2K7 MAP3K2 MAP3K20 MAP3K21 MAP3K3 MAP4K2 MAP4K4 MAP4K5 MAPK13 MAPKAPK2 MAPKAPK3 MAPKAPK5 MARK1 MARK2 MARK3 MARK4 MASTL MATK MELK MERTK MET MINK1 MKNK1 MKNK2 MST1 MST1R MTOR MUSK MYLK MYLK2 MYLK3 NEK1 NEK11 NEK2 NEK3 NEK4 NEK6 NEK7 NEK9 NLK NTRK1 NTRK2 NTRK3 NUAK2 PAK1 PAK2 PAK3 PAK4 PAK5 PAK6 PASK PBK PDK1 PHKG1 PHKG2 PIM1 PIM2 PIM3 PKN2 PKN3 PLK1 PLK2 PLK3 PLK4 PRKCA PRKCG PRKD2 PRKG1 PRKG2 PRKX PTK2B RET RIPK2 RIPK4 ROCK1 ROCK2 ROS1 RPS6KA1 RPS6KA2 RPS6KA3 RPS6KA4 RPS6KA5 RPS6KA6 RPS6KB1 RPS6KB2 SGK1 SGK2 SGK3 SIK1 SIK2 SIK3 SLK SRC SRMS SRPK1 SRPK2 SRPK3 STK16 STK17A STK17B STK24 STK25 STK26 STK3 STK33 STK38L STK39 SYK TAOK2 TAOK3 TBK1 TEC TEK TGFBR1 TGFBR2 TLK1 TLK2 TNK1 TSSK1B TSSK2 TTBK1 TTBK2 TTK TXK TYK2 TYRO3 ULK2 VRK1 VRK2 WEE1 WNK1 WNK2 WNK3 ZAP70
Column: 12276_2025_1628_MOESM1_ESM.pdf-11-Unnamed_4

Paper: PMC12868639
